Paper: PMC9167495
Source: Rummagene, which extracts columns of genes from supplementary tables. Genes are given as human symbols even where the study used another organism, and not in the table's order.

Column: 12864_2022_8659_MOESM6_ESM.xlsx-Lamprey-Chr_6
Caption: linkage as CD93 and Thrombomodulin in all gnathostomes (see Fig. 3 and Additional file **6**)  Additional file 6: Supplementary Table 3. P. marinus gene synteny. Gene families laying on chromosome 6, 17 and 53 of P. marinus analyzed for conserved synteny with their gnathostome counterparts
Genes (12): PAX1 GPCPD1 TTC6 RALGAPA1 FOXA2 SLC25A1 DPP3 BBS1 KIZ NKX2-1 NKX2-2 SLC29A1

Column: 12864_2022_8659_MOESM5_ESM.xlsx-CD93-Thrombomodulin-Gene_symbol
Caption: derived from a series of duplication events as they show typical features of paralogons [4**5**]  Additional file 5: Supplementary Table 2. Gnathostome CTLDcps loci synteny. List of the syntenic genes laying on the CD93/Thrombomodulin- (first sheet), CD248- (second sheet) and Clec14A- (third sheet) -bearing chromosomes in gnathostomes. Positions of genes that moved away from the chromosome are specified. § represents not found genes. # represents genes with an unplaced scaffold. * indicates chromosome disruption
Genes (21): PAX1 NKX2-4 SEC23A SEC23B XRN2 CTSA KIZ CFL2 CTSZ GPCPD1 FLRT3 CD93 NKX2-2 OVOL2 CTSB FOXA2 THBD SNX5 JAG1 RALGAPA2 SSTR4

Column: 12864_2022_8659_MOESM5_ESM.xlsx-CD248-Gene_symbol
Genes (14): BBS1 CD248 CFL2 SNX15 CTSW DRAP1 DPP3 FLRT1 OVOL1 CFL1 SLC29A2 RIN1 FOSL1 CTSF

Column: 12864_2022_8659_MOESM5_ESM.xlsx-Clec14A-Gene_symbol
Genes (15): NKX2-8 FLRT2 SNX6 RALGAPA1 EAPP FOXA1 PAX9 NKX2-1 SSTR1 TTC6 CFL2 RIN3 JAG2 SEC23A SLC25A21
